Gene lists read by software from the paper's tables and supplementary files (Rummagene). Names were converted to human gene symbols, whatever the organism studied; row order is not kept.

Genes (17): RING1, MKRN1, TRAF7, TRIM69, TRIM24, USP29, SYVN1, WWP1, STUB1, USP24, USP42, TRIM39, USP10, USP11, MDM2, TRIM71, COP1
Column: ijms-22-05754.nxml--E3_Ligase_DUB
Caption: tumor suppressor p53, which is the substrate protein of many E3 ligases and DUBs (**Table 4**)  E3 ligases and DUBs that directly regulate the p53 proteinE3 ligaseMDM2Pirh2ICP0COP1ToporsCHIPARE-BP1TRIM24HRD1MKRN1WWP1TRIM39TRAF7Cullin4BTRIM71RING1FBW7αTRIM69DUBHAUSP (USP7)USP10Otub1USP29USP42USP11USP9xUSP24Ataxin-3

Genes (11): COP1, NEDD4, MKRN1, FBXO22, UHRF2, RNF114, TCEAL1, SPSB1, STUB1, RNF126, IL17RB
Column: ijms-22-05754.nxml--Substrate

Paper: PMC8198665
